Paper: PMC11825581
Gene lists read by software from the paper's tables and supplementary files (Rummagene). Names were converted to human gene symbols, whatever the organism studied; row order is not kept.

Column: 210_2024_3377_MOESM1_ESM.docx-3-Target
Genes (40): ALK AXL BLK BTK CDK4 CDK6 EGFR ERBB4 FES FGFR1 FGFR2 FGFR3 FGFR4 FLT1 FLT3 FLT4 IGF1 IGF1R ITK JAK1 JAK2 JAK3 KIT LTK LYN MAP2K1 MAP2K2 NTRK1 NTRK2 NTRK3 PIK3CA PIK3CB PIK3CD PIK3CG RET ROS1 TEC TSSK1B TXK TYK2
